Paper: PMC10560238
Source: Rummagene, which extracts columns of genes from supplementary tables. Genes are given as human symbols even where the study used another organism, and not in the table's order.

Column: 41420_2023_1668_MOESM2_ESM.xlsx-HUVEC_DEGs-Supplementary_Table_S2_Differential_expressed_genes_and_Gene_ontology_terms_in_HEK293T_HUVEC_and_LO2_cells
Caption: mediating the effect of CTNNBIP1-CLSTN1 on cell proliferation, we performed transcriptome sequencing analysis of HEK-**2**  supplementary table 2
Genes (388): AADAC ABCA12 ABCC3 ABRACL ACOX2 ACSL1 ACTA2 ADGRB3 ADGRL2 ADTRP AEBP1 AFF3 AKAP3 ALDH1A2 ALDH3B1 ALPK1 ALPK3 AMMECR1 ANGPTL3 ANGPTL6 ANKRD1 ANXA3 APOL1 APOL3 APOO ARC ARF1 ARHGDIB ARHGEF4 ARL6IP1 ARRDC4 ARTN ASB18 ASB9 ATP5MGL AVEN B3GALT5 B3GNT5 B4GALT2 BARHL1 BCL6B BCL7A BFSP1 BHLHE41 BRD3OS BTBD16 BTC C11orf86 C1QTNF4 C4orf46 CA9 CAPN14 CASP1 CCDC102B CCDC167 CCDC198 CCDC3 CCDC68 CCL2 CCNE2 CCNJ CCZ1 CD22 CD74 CDH3 CDH4 CETN2 CETN3 CFAP43 CFAP57 CHAC1 CHAD CIMIP2A CITED4 CNRIP1 COL16A1 COL17A1 COPS4 CPNE5 CPOX CTF1 CXCL6 CYP2D6 DACT3 DCDC2 DCT DDR2 DDX60 DDX60L DENND2B DHRS12 DLL1 DLL4 DNAH5 DNM3 DPYSL2 DRC10 DSC3 EDA EFEMP1 EGR1 EGR4 EIF3CL EIF5A2 EREG ERG ERLN ERMAP FAM114A1 FAM167A FAR2 FBXO15 FERMT2 FGF1 FGF14 FGFR3 FHIP2A FHIT FIBCD1 FLI1 FN1 FOSB FOXA1 FTL FXN FXYD2 FZD9 G0S2 GBP1 GBP2 GBP4 GKN1 GNA15 GNB4 GPRC5C GRIP2 GSDMA GTF2IRD2 GTF2IRD2B GUCY1A2 H1-5 H2AC6 H2BC11 H2BC21 H6PD HGFAC HIC1 HMGA2 HPCAL4 HRCT1 HTRA1 ID1 ID3 IFI27 IFI44 IFI44L IFI6 IFIH1 IFIT1 IFIT2 IFIT3 IFITM1 IGFBP1 IGFBP3 IGSF22 IGSF9 IL17C IL17D IL1R2 IMPA2 IQCK IRF7 ISG15 ITGBL1 JCHAIN JPH4 KAZN KCNG2 KCNIP3 KCNJ16 KCNJ2 KDELR3 KLF17 KLHDC1 KLHL14 KLLN KLRC2 KLRG1 KRCC1 KRT15 KRT81 KRT86 LAMB1 LAPTM5 LBX1 LEF1 LEKR1 LFNG LGI4 LIPC LIPF LIPI LMLN LNP1 LONRF2 LPAR5 LRRC57 LSM14B LTAP1 LYPD1 LYZ MAFA MB MEFV MEGF6 MMP10 MT1M MUC12 MX1 MX2 MYLK3 MYPN NAIP NDRG2 NEMP2 NES NEURL3 NFIA NGEF NINJ2 NKX3-1 NPIPA7 NPPC NPTXR NRXN2 NUDT2 NUP210L NUPR1 NUTM2G NXPH3 OAS1 OAS2 OASL OLFML3 OR1J1 OR2A1 OR2B6 PADI3 PAFAH1B2 PANX2 PAPPA PARP10 PARP4 PARP9 PCDHGB6 PCLO PCP2 PDCD1LG2 PDZD2 PGA3 PGAP6 PGC PHACTR2 PHOSPHO1 PHYHIP PITX3 PKD1L2 PLAAT4 PLAC8 PLCB4 PLCH2 PLCXD1 PLLP PLPP3 PM20D1 PMEPA1 POGLUT3 PRDM12 PROC PRSS22 PSD2 PSMB8 PTAFR PTGES3L PTGS1 PTP4A3 RAB33A RAC2 RAG1 RARRES2 RASGRF1 RBM47 RET RGPD6 RNASEL ROR1 RPL19 S100A4 S100G SAMD9L SBSN SCARA5 SCARB1 SCG2 SCT SELPLG SERF1B SERPINA5 SERPINB7 SERPINE2 SH3RF2 SH3TC2 SHISAL1 SIGLEC15 SIRT5 SLC15A3 SLC24A1 SLC39A5 SLC5A4 SLC6A6 SLC7A5 SLCO2B1 SLCO5A1 SLFN5 SLITRK6 SLPI SMAD6 SMDT1 SNAI2 SNAPC5 SNCG SPARC SPATA12 SPATC1 SPIN1 SSPN SSUH2 STRADB STRAP STS SULT2B1 SUSD2 SUSD3 SYCE3 SYNPO SYT12 SYT8 TAS2R31 TBC1D2 TBXAS1 TENM2 TFF1 TGFBI THSD4 TIMM23B TIMP2 TLR6 TM4SF18 TMEM150C TMEM154 TMEM74 TMEM9B TNFAIP6 TNFRSF11B TNFSF14 TNXB TOB1 TRIM16 TRIM22 TRIM74 TRNP1 TRPM8 TSPAN18 TTYH2 TXNL4A UMAD1 UNC13A UNC5B USP18 WDR93 WTIP XAF1 XK ZC3H6 ZCCHC12 ZFHX3 ZNF442 ZNF467

Column: 41420_2023_1668_MOESM2_ESM.xlsx-HUVEC_DEGs-Unnamed_1
Caption: mediating the effect of CTNNBIP1-CLSTN1 on cell proliferation, we performed transcriptome sequencing analysis of HEK-**2**  supplementary table 2
Genes (407): AADAC ABCA12 ABCC3 ABRACL ACOX2 ACSL1 ACTA2 ADGRB3 ADGRL2 ADTRP AEBP1 AFF3 AKAP3 ALDH1A2 ALDH3B1 ALPK1 ALPK3 AMMECR1 ANGPTL3 ANGPTL6 ANKRD1 ANXA3 ANXA8L1 APOL1 APOL3 APOO ARC AREG ARF1 ARHGDIB ARHGEF4 ARL6IP1 ARRDC4 ARTN ASB18 ASB9 ATP5MGL AVEN B3GALT5 B3GNT5 B4GALT2 BARHL1 BCL6B BCL7A BFSP1 BHLHE41 BRD3OS BTBD16 BTC C11orf86 C1QTNF4 C2orf81 C4orf46 CA9 CAPN14 CASP1 CCDC102B CCDC167 CCDC198 CCDC3 CCDC68 CCL2 CCL5 CCNE2 CCNJ CCZ1 CD22 CD74 CDH3 CDH4 CETN2 CETN3 CFAP43 CFAP57 CHAC1 CHAD CIMIP2A CITED4 CNRIP1 COL16A1 COL17A1 COPS4 CPNE5 CPOX CT45A1 CTF1 CXCL6 CYP2D6 DACT3 DCDC2 DCT DDR2 DDX60 DDX60L DENND2B DHRS12 DLL1 DLL4 DNAH5 DNM3 DPYSL2 DRC10 DSC3 EDA EFEMP1 EGR1 EGR4 EIF3CL EIF5A2 EREG ERG ERLN ERMAP FAM114A1 FAM167A FAR2 FBXO15 FERMT2 FGF1 FGF14 FGFR3 FHIP2A FHIT FIBCD1 FLI1 FN1 FOSB FOXA1 FTL FXN FXYD2 FZD9 G0S2 GBP1 GBP2 GBP4 GKN1 GNA15 GNB4 GPHRB GPRC5C GRIP2 GSDMA GTF2IRD2 GTF2IRD2B GUCY1A2 H1-5 H2AC12 H2AC6 H2BC11 H2BC14 H2BC21 H3C2 H3C6 H4C1 H6PD HGFAC HIC1 HMGA2 HPCAL4 HRCT1 HTRA1 ID1 ID3 IFI27 IFI44 IFI44L IFI6 IFIH1 IFIT1 IFIT2 IFIT3 IFITM1 IGFBP1 IGFBP3 IGSF22 IGSF9 IL17C IL17D IL1R2 IMPA2 IQCK IRF7 ISG15 ITGBL1 JCHAIN JPH4 KAZN KCNG2 KCNIP3 KCNJ16 KCNJ2 KDELR3 KLF17 KLHDC1 KLHL14 KLLN KLRC2 KLRC4-KLRK1 KLRG1 KMT2B KRCC1 KRT15 KRT81 KRT86 LAMB1 LAPTM5 LBX1 LEF1 LEKR1 LENG9 LFNG LGI4 LIPC LIPF LIPI LMLN LNP1 LONRF2 LPAR5 LRFN1 LRRC57 LSM14B LTAP1 LYPD1 LYZ MAFA MB MEFV MEGF6 MMP10 MT1M MUC12 MX1 MX2 MYLK3 MYPN NAIP NBPF11 NDRG2 NEMP2 NES NEURL3 NFIA NGEF NINJ2 NKX3-1 NPIPA7 NPPC NPTXR NR2E3 NRXN2 NUDT2 NUP210L NUPR1 NUTM2G NXPH3 OAS1 OAS2 OASL OLFML3 OR1J1 OR2A1 OR2B6 PADI3 PAFAH1B2 PANX2 PAPPA PARP10 PARP4 PARP9 PCDHGB6 PCLO PCP2 PDCD1LG2 PDZD2 PGA3 PGAP6 PGC PHACTR2 PHOSPHO1 PHYHIP PITX3 PKD1L2 PLAAT4 PLAC8 PLCB4 PLCH2 PLCXD1 PLLP PLPP3 PM20D1 PMEPA1 POGLUT3 PRDM12 PROC PRSS22 PSD2 PSMB8 PTAFR PTGES3L PTGS1 PTP4A3 RAB33A RAC2 RAG1 RARRES2 RASGRF1 RBM47 RET RGPD6 RHEX RNASEL ROR1 RPL19 S100A4 S100G SAMD9L SBSN SCARA5 SCARB1 SCG2 SCT SELPLG SERF1B SERPINA5 SERPINB7 SERPINE2 SH3RF2 SH3TC2 SHISAL1 SIGLEC15 SIRT5 SLC15A3 SLC24A1 SLC39A5 SLC5A4 SLC6A6 SLC7A5 SLCO2B1 SLCO5A1 SLFN5 SLITRK6 SLPI SMAD6 SMDT1 SNAI2 SNAPC5 SNCG SPARC SPATA12 SPATC1 SPIN1 SSPN SSUH2 STRADB STRAP STS SULT2B1 SUSD2 SUSD3 SYCE3 SYNPO SYT12 SYT8 TAS2R31 TBC1D2 TBXAS1 TENM2 TFF1 TGFBI THSD4 TIMM23B TIMP2 TLR6 TM4SF18 TMEM150C TMEM154 TMEM74 TMEM9B TNFAIP6 TNFRSF11B TNFSF14 TNXB TOB1 TRIM16 TRIM22 TRIM74 TRNP1 TRPM8 TSPAN18 TTYH2 TXNL4A UMAD1 UNC13A UNC5B USP18 WDR93 WTIP XAF1 XK ZC3H6 ZCCHC12 ZFHX3 ZNF33B ZNF442 ZNF467

Column: 41420_2023_1668_MOESM2_ESM.xlsx-LO2_DEGs-Unnamed_0
Caption: mediating the effect of CTNNBIP1-CLSTN1 on cell proliferation, we performed transcriptome sequencing analysis of HEK-**2**  supplementary table 2
Genes (208): AANAT ACKR4 ACP4 ACTA1 ACVR1C ADAM8 ADAMTS14 ADCY5 ADGRF1 AK7 AKR1C1 ALDH3B1 ALDH8A1 ALG5 ALOX5 ANKLE1 AOAH AREG ASAH2 ASIC4 BCL2L10 BOLA2B C16orf89 C1orf162 C2orf66 C9orf152 CACNA1I CARD9 CASS4 CCDC154 CCDC17 CCDC181 CCDC74A CCK CCNP CD14 CDH7 CDH8 CDKL2 CFAP251 CHAC1 CLEC18B CNIH3 COL11A2 COL15A1 COL5A3 COLQ CORIN CRB1 CTF1 CTRB1 CTRB2 CTRC CTSE CTXND1 CXCL8 CYP24A1 DCAF4L1 DCT DRC5 DUSP5 EDN2 EHHADH EIF3C ENDOU ESAM ESRP1 FAM180A FAM50B FBLL1 FES FN1 FOXD4 FUT3 FZD9 GAL3ST1 GALNTL6 GCNA GDF15 GKN1 GKN2 GLIS1 GNAT2 GNMT GPR62 GPR75 GPRIN2 GRIK4 GRK7 H2AC20 H2BC18 H3C4 H4C8 HEYL HOXD10 HSH2D IFNE IGFL4 IL16 IL17D IL7R IP6K3 ITGA10 JCHAIN KANK4 KCNE4 KCNS1 KCNT1 KLF2 KRT12 KRT13 LAMC1 LAT2 LDB3 LDHD LIPF LPAR6 LRRC43 LTF LY75 LYZ MAFF MAP2 MFNG MIOX MMP3 MSANTD1 MUC5AC MYO1A MYO7A MYO7B N4BP2L1 NEURL3 NHERF4 NLRC4 NOMO3 NPC1L1 NPR2 NPY4R NTN5 OCA2 OVCH2 P2RX6 PARD6G PCBP3 PDE4C PGA3 PGA4 PGAP6 PGC PIGR PNRC2 PPP1R27 PROZ PTCH2 PTH1R PVALEF PYGM QRICH2 RAB39B RAPSN RASD1 RGS16 RPIA SAMD11 SAMD14 SCN3B SEMA4A SEMA5B SH2D1B SH2D2A SH3BP1 SLC22A1 SLC22A14 SLC24A3 SLC25A18 SLC26A7 SLC6A12 SLC6A3 SOX15 SPACDR SPATA6L SPEM2 SPMIP1 SPNS2 SPOCK2 SPRY4 SPX SRRM4 ST3GAL5 STMN4 SYCP3 SYT5 THBS2 TMEM156 TP53INP1 TPSG1 TRIB3 TRIM63 TRIM66 TTC24 TYRP1 UPP1 WDR49 WNK4 ZACN ZNF404 ZSCAN31

Column: 41420_2023_1668_MOESM2_ESM.xlsx-LO2_DEGs-Supplementary_Table_S2_Differential_expressed_genes_and_Gene_ontology_terms_in_HEK293T_HUVEC_and_LO2_cells
Caption: mediating the effect of CTNNBIP1-CLSTN1 on cell proliferation, we performed transcriptome sequencing analysis of HEK-**2**  supplementary table 2
Genes (214): AANAT ACKR4 ACP4 ACTA1 ACVR1C ADAM8 ADAMTS14 ADCY5 ADGRF1 AK7 AKR1C1 ALDH3B1 ALDH8A1 ALG5 ALOX5 ANKLE1 AOAH AREG ASAH2 ASIC4 BCL2L10 BOLA2B C16orf89 C1orf162 C2orf66 C9orf152 CACNA1I CARD9 CASS4 CCDC154 CCDC17 CCDC181 CCDC74A CCK CCNP CD14 CDH7 CDH8 CDKL2 CFAP251 CHAC1 CLEC18B CNIH3 COL11A2 COL15A1 COL5A3 COLQ CORIN CRB1 CTF1 CTRB1 CTRB2 CTRC CTSE CXCL8 CYP24A1 DCAF4L1 DCT DRC5 DUSP5 EDN2 EHHADH EIF3C ENDOU ESAM ESRP1 FAM180A FAM50B FBLL1 FES FN1 FOXD4 FUT3 FZD9 GAL3ST1 GALNTL6 GCNA GDF15 GKN1 GKN2 GLIS1 GNAT2 GNMT GPR62 GPR75 GPRIN2 GRIK4 GRK7 H2AC20 H2BC18 H3C10 H3C2 H3C4 H4C15 H4C8 H4C9 HEYL HOXD10 HSH2D IFNE IGFL4 IL16 IL17D IL7R IP6K3 ITGA10 JCHAIN KANK4 KCNE4 KCNS1 KCNT1 KLF2 KRT12 KRT13 LAMC1 LAT2 LDB3 LDHD LIPF LPAR6 LRRC43 LTF LY75 LYZ MAFF MAP2 MFNG MIOX MMP3 MSANTD1 MUC5AC MYO1A MYO7A MYO7B N4BP2L1 NCBP3 NEURL3 NHERF4 NLRC4 NOMO3 NPC1L1 NPR2 NPY4R NTN5 OCA2 OVCH2 P2RX6 PARD6G PCBP3 PDE4C PGA3 PGA4 PGAP6 PGC PIGR PNRC2 PPP1R27 PROZ PTCH2 PTH1R PVALEF PYGM QRICH2 RAB39B RAPSN RASD1 RGS16 RPIA S1PR3 SAMD11 SAMD14 SCN3B SEMA4A SEMA5B SH2D1B SH2D2A SH3BP1 SLC22A1 SLC22A14 SLC24A3 SLC25A18 SLC26A7 SLC6A12 SLC6A3 SOX15 SPACDR SPATA6L SPEM2 SPNS2 SPOCK2 SPRY4 SPX SRRM4 ST3GAL5 STMN4 SYCP3 SYT5 THBS2 TMEM156 TP53INP1 TPSG1 TRIB3 TRIM63 TRIM66 TTC24 TXNIP TYRP1 UPP1 WDR49 WNK4 XKR5 ZACN ZNF404 ZSCAN31

Column: 41420_2023_1668_MOESM2_ESM.xlsx-HEK-293T_GOenrich-Unnamed_7
Caption: mediating the effect of CTNNBIP1-CLSTN1 on cell proliferation, we performed transcriptome sequencing analysis of HEK-**2**  supplementary table 2
Genes (11): CETN2 CHAC1 DIRAS3 HBA2 JDP2 KRT17 NFAM1 PLXNA4 SERPINE2 SMDT1 TNFSF4
